Paper: PMC8127211
Gene lists read by software from the paper's tables and supplementary files (Rummagene). Names were converted to human gene symbols, whatever the organism studied; row order is not kept.

Column: 40104_2021_587_MOESM2_ESM.docx-0-Gene_1
Caption: The real-time PCR analyses of spleen tissue were conducted as previously described [**2**]  Additional file 2: Supplemental Table 2. List of primers used for real-time PCR analysis
Genes (27): SELENOP, ALOX5, SELENOT, SLC3A2, SELENOI, SEPHS2, TXNRD2, GAPDH, SLC7A11, SELENOK, SELENOH, IL6, SELENOO, GPX1, SELENOM, SELENOS, TXNRD1, SELENOF, PTGS2, BCL2, GPX3, ACSL4, SELENON, GPX4, IL10, MSRB1, SELENOW
